Paper: PMC6753138
Source: Rummagene, which extracts columns of genes from supplementary tables. Genes are given as human symbols even where the study used another organism, and not in the table's order.

Column: 41467_2019_12131_MOESM24_ESM.xlsx-Breast_Cancer-Unnamed_4
Caption: ~85 singly associated loci (p ≤ 1.0 × 10–7) and one genetic interaction (between FGF**20**)  Supplementary Data 20
Genes (8): PRKACB CCND1 ESR1 PIGH TAB2 MAP3K1 TGFBR2 TCF7L2

Column: 41467_2019_12131_MOESM24_ESM.xlsx-Prostate_Cancer-Unnamed_4
Caption: ~85 singly associated loci (p ≤ 1.0 × 10–7) and one genetic interaction (between FGF**20**)  Supplementary Data 20
Genes (5): LCLAT1 TH HLA-DRA CCNH KLK3
